Paper: PMC8252845 (part 57 of 57)
Gene lists read by software from the paper's tables and supplementary files (Rummagene). Names were converted to human gene symbols, whatever the organism studied; row order is not kept.

Column: mmc5.xlsx-TotalGO-Unnamed_1448
Caption: Multimedia component 5
Genes (7): HDAC9, ZNF83, H2AX, BCL7A, IER2, TICAM2, PTPN9

Column: mmc5.xlsx-TotalGO-Unnamed_1449
Caption: Multimedia component 5
Genes (6): EIF4G1, VIM, SERPINH1, IFI27, GDNF, MAGEA3

Column: mmc5.xlsx-TotalGO-Unnamed_1450
Caption: Multimedia component 5
Genes (7): CDC27, RAN, FURIN, SLC2A1, FYRD1, PAK4, CCL5

Column: mmc5.xlsx-TotalGO-Unnamed_1451
Caption: Multimedia component 5
Genes (7): CCNJ, BTK, CISH, SOD2, ZFP36, TGFBI, PPM1K

Column: mmc5.xlsx-TotalGO-Unnamed_1452
Caption: Multimedia component 5
Genes (7): DICER1, ICOSLG, SHANK2, NR1H3, VEZT, NR1H4, SEMA4D

Column: mmc5.xlsx-TotalGO-Unnamed_1453
Caption: Multimedia component 5
Genes (7): CPEB1, FGFR2, CD24, MEPE, ZNF83, FZD3, APAF1

Column: mmc5.xlsx-TotalGO-Unnamed_1454
Caption: Multimedia component 5
Genes (7): SRCIN1, ZNF611, MAGEA3, STIM1, BAP1, STMN1, MAP3K12

Column: mmc5.xlsx-TotalGO-Unnamed_1455
Caption: Multimedia component 5
Genes (7): MARCKS, FOXP1, CCL5, HMGA2, DNM1L, HOXB3, CDK3

Column: mmc5.xlsx-TotalGO-Unnamed_1456
Caption: Multimedia component 5
Genes (7): HIF1A, NR1H3, SFRP4, MUC1, REPIN1, CASP8AP2, TWF1

Column: mmc5.xlsx-TotalGO-Unnamed_1457
Caption: Multimedia component 5
Genes (7): NOVA1, ABCB1, MAP3K9, CPEB1, TBC1D9, MAGEA2, FHIT

Column: mmc5.xlsx-TotalGO-Unnamed_1458
Caption: Multimedia component 5
Genes (6): NUMB, RAB23, ABCB9, GREM1, STIM1, HLA-G

Column: mmc5.xlsx-TotalGO-Unnamed_1459
Caption: Multimedia component 5
Genes (6): RBFOX2, CASP8AP2, PSMD9, DCUN1D2, RAB18, NDRG2

Column: mmc5.xlsx-TotalGO-Unnamed_1460
Caption: Multimedia component 5
Genes (6): GRM4, NAA10, ABCB1, AKT1, VEGFA, MICA

Column: mmc5.xlsx-TotalGO-Unnamed_1461
Caption: Multimedia component 5
Genes (6): GREM1, ITGB3, SLC16A1, CROT, ANP32A, YAP1

Column: mmc5.xlsx-TotalGO-Unnamed_1462
Caption: Multimedia component 5
Genes (6): CDKN1C, LDLR, RAB18, CLTC, PTHLH, ADAMTS9

Column: mmc5.xlsx-TotalGO-Unnamed_1463
Caption: Multimedia component 5
Genes (6): VEGFA, UHRF1, ZEB2, BDNF, CDKN2A, SMAD5

Column: mmc5.xlsx-TotalGO-Unnamed_1464
Caption: Multimedia component 5
Genes (6): BRCA1, MYC, TRAF3, YAP1, DNAJB11, ACVR1B

Column: mmc5.xlsx-TotalGO-Unnamed_1465
Caption: Multimedia component 5
Genes (6): DET1, CLTC, TMEM64, DAPK3, VEGFC, ONECUT2

Column: mmc5.xlsx-TotalGO-Unnamed_1466
Caption: Multimedia component 5
Genes (6): SP7, NCAM1, UHRF1, AGTR1, PTBP3, CHD9

Column: mmc5.xlsx-TotalGO-Unnamed_1467
Caption: Multimedia component 5
Genes (6): CPEB2, NFAT5, ADAM9, TICAM2, PDLIM5, MYC

Column: mmc5.xlsx-TotalGO-Unnamed_1468
Caption: Multimedia component 5
Genes (6): VEGFC, PHLPP2, RNF183, EIF4G1, ITCH, OTUB1

Column: mmc5.xlsx-TotalGO-Unnamed_1469
Caption: Multimedia component 5
Genes (6): ACTG1, SLC2A1, RXRA, EPHA5, NCAM1, SCO2

Column: mmc5.xlsx-TotalGO-Unnamed_1470
Caption: Multimedia component 5
Genes (6): SRGAP2, MCM3, TGFBI, PDLIM5, KLF6, FKBP5

Column: mmc5.xlsx-TotalGO-Unnamed_1471
Caption: Multimedia component 5
Genes (5): RASSF5, CUL2, ITCH, POR, SEMA4D

Column: mmc5.xlsx-TotalGO-Unnamed_1472
Caption: Multimedia component 5
Genes (6): YES1, SOCS2, APOA5, EPHA5, CASR, MEPE

Column: mmc5.xlsx-TotalGO-Unnamed_1473
Caption: Multimedia component 5
Genes (5): BAP1, LDHA, ROBO1, TXNIP, TNFAIP3

Column: mmc5.xlsx-TotalGO-Unnamed_1474
Caption: Multimedia component 5
Genes (6): OTUD7B, SOCS2, BAG1, HOXB3, DND1, TBC1D2

Column: mmc5.xlsx-TotalGO-Unnamed_1475
Caption: Multimedia component 5
Genes (6): TFAM, RNF43, TNFAIP3, NR4A3, RABEP1, REPIN1

Column: mmc5.xlsx-TotalGO-Unnamed_1476
Caption: Multimedia component 5
Genes (6): VIM, MYO10, SPRY1, FHIT, IKBKE, PCGF2

Column: mmc5.xlsx-TotalGO-Unnamed_1477
Caption: Multimedia component 5
Genes (6): CSNK1A1, RAN, TBC1D2, RAB23, TNFRSF11A, CPEB3

Column: mmc5.xlsx-TotalGO-Unnamed_1478
Caption: Multimedia component 5
Genes (6): IER2, PDGFC, DCUN1D2, NEFL, SOD2, NR4A3

Column: mmc5.xlsx-TotalGO-Unnamed_1479
Caption: Multimedia component 5
Genes (6): HSD17B1, ACSL1, NAA10, PCGF2, NR1H4, MAP3K14

Column: mmc5.xlsx-TotalGO-Unnamed_1480
Caption: Multimedia component 5
Genes (5): KLHL5, APAF1, ANP32A, IFI27, CPEB3

Column: mmc5.xlsx-TotalGO-Unnamed_1481
Caption: Multimedia component 5
Genes (6): FBN2, ADAMTS9, FURIN, NEFL, PAK4, MAP3K12

Column: mmc5.xlsx-TotalGO-Unnamed_1482
Caption: Multimedia component 5
Genes (6): MGST2, CDKN2A, DNM1L, BTK, ZFP36, DEFB4B

Column: mmc5.xlsx-TotalGO-Unnamed_1483
Caption: Multimedia component 5
Genes (6): TWF1, BRCA1, MAP3K14, SHANK2, ATG12, ICOSLG

Column: mmc5.xlsx-TotalGO-Unnamed_1484
Caption: Multimedia component 5
Genes (6): CD24, PTPN9, COX18, ONECUT2, ZNF83, MAP3K9

Column: mmc5.xlsx-TotalGO-Unnamed_1485
Caption: Multimedia component 5
Genes (6): IFI27, MAGEA3, AGTR1, INPP4B, NUMB, SRCIN1

Column: mmc5.xlsx-TotalGO-Unnamed_1486
Caption: Multimedia component 5
Genes (6): FOXP1, NDRG2, CCL5, ADAM9, FURIN, EIF4E

Column: mmc5.xlsx-TotalGO-Unnamed_1487
Caption: Multimedia component 5
Genes (6): AKT1, MUC1, BTK, RNF183, NR1H3, SMAD1

Column: mmc5.xlsx-TotalGO-Unnamed_1488
Caption: Multimedia component 5
Genes (6): ERBIN, MAGEA2, ITGB3, ICOSLG, GCSAM, CPEB1

Column: mmc5.xlsx-TotalGO-Unnamed_1489
Caption: Multimedia component 5
Genes (5): STIM1, CD24, LDLR, RXRA, MRPS27

Column: mmc5.xlsx-TotalGO-Unnamed_1490
Caption: Multimedia component 5
Genes (5): KLF6, SRCIN1, ZEB2, CXCL2, CASP8AP2

Column: mmc5.xlsx-TotalGO-Unnamed_1491
Caption: Multimedia component 5
Genes (5): POR, ABCB1, TRAF3, DDR1, FOXP1

Column: mmc5.xlsx-TotalGO-Unnamed_1492
Caption: Multimedia component 5
Genes (5): GREM1, MUC1, ABL2, SLC7A6, CASR

Column: mmc5.xlsx-TotalGO-Unnamed_1493
Caption: Multimedia component 5
Genes (5): RAB18, MAGEA2, MTTP, DET1, ROBO1
